Gene lists read by software from the paper's tables and supplementary files (Rummagene). Names were converted to human gene symbols, whatever the organism studied; row order is not kept.

Genes (1508): AACS, AADAT, AANAT, AASS, AATF, ABCA1, ABCA7, ABCB9, ABITRAM, ACO1, ACSL3, ACVR2A, ADAM23, ADAM9, ADAMTS1, ADAMTS16, ADAMTS18, ADAMTS19, ADAMTS20, ADAMTS9, ADAMTSL1, ADAR, ADAT2, ADCK1, ADCY1, ADCY8, ADCYAP1R1, ADD1, ADGRB3, ADGRG6, ADGRL2, ADGRL3, ADIPOR2, ADK, AEBP2, AFAP1, AFDN, AFF1, AFF3, AGA, AGAP1, AGL, AGPAT4, AGTR1, AHDC1, AHNAK, AK5, AKAP11, AKAP6, ALDH1A2, ALDH1B1, ALDH4A1, ALDH7A1, ALG12, ALK, AMACR, AMER3, ANGEL1, ANK3, ANKRD13B, ANKRD17, ANKS1B, ANO3, ANO5, ANOS1, ANP32A, ANTXR2, AOPEP, AP5M1, AP5Z1, API5, APIP, APP, ARAP2, ARB2A, ARHGAP10, ARHGAP12, ARHGAP22, ARHGAP29, ARHGAP31, ARHGAP36, ARHGEF10L, ARID1B, ARID5B, ARL4A, ARL4C, ARL4D, ARL6IP6, ARMC1, ARMC9, ARVCF, ASAP1, ASB7, ASCL1, ASF1A, ASIC2, ASPH, ASRGL1, ASS1, ASTN1, ASTN2, ASXL3, ATF3, ATF7IP2, ATG16L2, ATL2, ATP10D, ATP11A, ATP1B1, ATP23, ATP5MC3, ATP6V0A2, ATP8B2, ATP9A, ATXN7L3B, AUTS2, B3GALT2, B3GALT5, B3GNT2, BACH1, BARHL1, BASP1, BCAR3, BCAS4, BCDIN3D, BCKDHB, BCL11B, BCL2, BDH1, BDNF, BEND5, BICC1, BICD1, BIN1, BIRC5, BLOC1S6, BMF, BMI1, BMPR1B, BNC2, BOC, BOD1, BPNT2, BRINP3, BRME1, BTBD3, BTG2, C12orf42, C14orf132, C1D, C1QL3, C21orf91, C2CD4A, C3orf80, C4orf33, C4orf46, C8orf48, C9orf72, CA10, CA12, CAAP1, CACNA2D1, CACNG4, CACNG5, CACTIN, CADM1, CADM2, CAMK4, CAMKMT, CAMTA1, CAND1, CASP8AP2, CAST, CASZ1, CBLB, CBLN2, CBR4, CBX2, CC2D2A, CCDC102B, CCDC171, CCDC174, CCDC178, CCDC3, CCDC34, CCDC71L, CCDC85A, CCDC88A, CCDC90B, CCNE1, CCNJL, CCNY, CCSER1, CCSER2, CD200, CD47, CD83, CD9, CDC42EP2, CDC42EP3, CDC42EP4, CDCA4, CDH10, CDH11, CDH12, CDH18, CDH2, CDH4, CDH6, CDH8, CDHR1, CDK6, CDKAL1, CDKN1A, CDKN3, CEBPB, CEBPG, CELF2, CELF3, CELF4, CEMIP, CENPQ, CEP128, CEP15, CEP152, CEP250, CEP55, CEP63, CERS6, CETN3, CFAP20, CFAP20DC, CFAP54, CGGBP1, CHAC2, CHAT, CHCHD6, CHD9, CHGA, CHIC2, CHODL, CHPT1, CHRAC1, CHRM2, CHRM3, CHST2, CHST9, CHSY1, CHTOP, CITED2, CLCN3, CLCN5, CLEC16A, CLIC4, CLINT1, CLIP4, CLMN, CLN8, CLSTN2, CLUH, CLVS1, CMIP, CMPK2, CMSS1, CNKSR3, CNR1, CNTFR, CNTLN, CNTN1, CNTN4, CNTN5, CNTN6, CNTNAP2, CNTNAP4, CNTNAP5, COBL, COG6, COL11A1, COL19A1, COL1A1, COL4A4, COL5A1, COLEC12, COMMD8, COMMD9, COQ8A, CORIN, CORO1C, COX11, COX18, COX4I2, COX6C, CPNE2, CPNE8, CPPED1, CRABP2, CREB1, CRH, CRIPT, CRISPLD1, CRYZ, CSGALNACT1, CSMD1, CSNK1E, CSNK1G3, CSRNP3, CSRP2, CSTPP1, CTDSP2, CTNNA1, CTNNA2, CTNNB1, CTNND2, CTSC, CUL1, CUX2, CWC15, CWC27, CXCL12, CXCR4, CYP24A1, CYRIA, CYRIB, D2HGDH, DAAM1, DAB1, DACH1, DARS1, DCAKD, DCLK1, DCLK2, DCP2, DCTD, DCX, DDR2, DDX39A, DDX50, DDX54, DENND1A, DENND1B, DENND2B, DEPDC1, DET1, DGKB, DGKI, DHFR2, DHRS12, DHX35, DIAPH2, DICER1, DIPK2A, DIRAS2, DISC1, DKK1, DKK2, DLC1, DLG2, DLGAP1, DMAC1, DMRTA2, DNAI1, DNAI4, DNAJB4, DNAJB9, DNAJC1, DNAJC10, DNAJC11, DNAJC19, DOCK10, DOK1, DOK4, DORIP1, DPF1, DPH6, DPY19L2, DPYD, DPYSL3, DRAM2, DSC2, DSCAM, DST, DTX1, DUSP10, DUSP6, DYNC2LI1, DYNLT1, DYRK2, DYSF, DZIP3, E2F8, ECT2, EEIG1, EEPD1, EFCAB6, EFNA5, EFNB2, EFR3B, EGFLAM, EGLN3, EIF1, EIF1AY, EIF2AK3, EIF3H, EIF3J, EIF3M, EIPR1, ELAVL2, ELAVL4, ELK3, ELMO1, ELOVL4, EML1, ENAH, ENGASE, ENOX1, ENOX2, EPAS1, EPHA4, EPHA5, EPHA6, EPHA7, EPM2A, ERBB4, ERC1, ERC2, ERCC5, ERCC6L2, ERRFI1, ESD, ESRRG, ETAA1, ETNPPL, ETS2, ETV1, ETV6, EXOC4, EYA1, EYS, FAM133A, FAM135B, FAM163A, FAM167A, FAM169A, FAM171A1, FAM171B, FAM174A, FAM181B, FAM184A, FAM204A, FAM241A, FAM3C, FAM76B, FAM78B, FAM91A1, FANCC, FANCF, FANCL, FAR2, FARP1, FARS2, FAT1, FBXL7, FBXO32, FBXO33, FBXO34, FBXO7, FBXW8, FGF10, FGF18, FGGY, FHOD3, FIGN, FLRT2, FLRT3, FLT1, FN1, FOXC1, FOXD1, FOXN3, FOXO1, FOXP1, FOXP4, FPGT-TNNI3K, FRG1, FRMD4B, FRMPD1, FRZB, FSCN1, FSTL4, FUT9, FZD8, G0S2, GAB2, GABRB3, GABRG2, GAL, GALC, GALK2, GALNT14, GALNT17, GALNT7, GALNTL6, GAP43, GAPVD1, GATA3, GATB, GBE1, GCA, GCFC2, GCH1, GCLM, GFRA1, GJA3, GJD2, GLI2, GLI3, GLS, GNA11, GNAI1, GNAQ, GNG12, GNG2, GNPDA2, GOT2, GPAM, GPATCH2L, GPC3, GPC4, GPC5, GPC6, GPD1L, GPR12, GPR155, GPR37, GPR39, GPR63, GREM2, GRIA1, GRIA2, GRIA4, GRID2, GRIK2, GRIK3, GRK3, GRM3, GRM7, GRM8, GSE1, GTF2A1, GTPBP8, GUCY1A1, GULP1, GXYLT1, HACE1, HAND1, HAND2, HAS2, HDAC9, HELZ, HES5, HEXB, HHAT, HIC1, HIF1A, HIRA, HIVEP1, HIVEP3, HLX, HMBOX1, HNMT, HPCA, HPF1, HS1BP3, HS3ST3A1, HS3ST5, HS6ST1, HS6ST3, HSD17B12, HSD17B7, HSPA4L, HTR1E, ICA1, ICE1, ICE2, ID1, ID2, IER5, IFNAR1, IFRD1, IFTAP, IGFBP3, IGFBP4, IGFBP5, IGSF11, IGSF21, IL11RA, IL1RAPL1, IMMP2L, INPP4B, INPP5A, INSC, INSM1, INSM2, INTS8, INTU, IPMK, IPO11, IPPK, IRAK1BP1, IRF2BP2, IRF2BPL, IRS2, IRX3, ISLR2, ITGA1, ITGA4, ITGB8, ITPKB, ITPR1, ITPR2, JAG1, JMY, JRKL, KALRN, KANK4, KARS1, KATNB1, KBTBD11, KCNAB2, KCNB1, KCNB2, KCNF1, KCNG1, KCNH7, KCNIP1, KCNIP4, KCNJ2, KCNJ3, KCNJ6, KCNK1, KCNK3, KCNMA1, KCNQ2, KCNQ5, KCNS3, KCNT2, KCTD12, KCTD16, KCTD3, KCTD6, KCTD8, KDM2B, KDM4B, KDM4C, KIAA0040, KIAA0513, KIAA0825, KIAA1614, KICS2, KIF20B, KIF21A, KIF21B, KIF26A, KIF26B, KIFC3, KIRREL3, KITLG, KL, KLF10, KLF12, KLF13, KLF3, KLF4, KLF7, KLHDC4, KLHL13, KLHL25, KLHL29, KLHL32, KLLN, KMT2C, KREMEN1, KRR1, LACTB2, LAMA1, LAMTOR3, LANCL1, LANCL2, LAPTM4A, LARGE1, LARP1, LCLAT1, LCORL, LDAH, LEMD2, LFNG, LHX4, LHX8, LIAS, LIFR, LIMK1, LIN7A, LINGO2, LINGO3, LMBRD1, LMNA, LMO3, LMO4, LNPK, LONRF1, LPAR3, LRAT, LRATD2, LRBA, LRCH1, LRFN2, LRGUK, LRIG2, LRIG3, LRP1B, LRPPRC, LRRC1, LRRC32, LRRC43, LRRC4C, LRRFIP1, LRRN3, LRRTM1, LSAMP, LSM11, LTBP1, LTO1, LUC7L2, LURAP1L, LUZP2, LYN, LYRM9, LYSMD2, MAB21L2, MACIR, MACROD1, MACROH2A1, MAGEF1, MAGI2, MAML3, MAN1A1, MAN2A1, MAP1B, MAP2, MAP2K6, MAP3K1, MAP3K7, MAP4K4, MAP6, MAPK8, MAPRE1, MAPRE2, MARCHF11, MARCHF8, MARCKS, MAST4, MAT2B, MATN2, MBNL2, MBTPS2, MC4R, MCC, MCM3, MDGA2, MDM2, MECOM, MED13L, MED23, MED27, MED7, MELK, METTL15, METTL22, METTL9, MEX3B, MEX3C, MFNG, MFSD6, MIMS2, MISO1, MLXIP, MMP16, MMS22L, MMUT, MOK, MORN2, MPP2, MRM1, MRPL22, MRPL3, MRPL36, MRPL39, MRPS23, MRPS30, MRPS9, MRS2, MRTFA, MSI2, MSX1, MSX2, MTCL1, MTCL2, MTHFS, MTO1, MTR, MTSS1, MTUS1, MTUS2, MTX2, MXRA7, MYO10, MYO6, MZT1, NAA38, NAALADL2, NALF1, NAPEPLD, NARS2, NAV1, NBAS, NBEA, NCALD, NCAM2, NCOA2, NCOA7, NCOR2, NCS1, NDRG1, NDRG4, NDST3, NDUFA10, NDUFA12, NDUFAF2, NDUFAF6, NDUFC1, NEDD1, NEDD9, NEIL2, NEIL3, NEK11, NEK7, NELL1, NELL2, NEUROD1, NEUROG2, NFASC, NFIA, NFKBIZ, NGFR, NINJ1, NKAIN1, NKIRAS1, NKX6-1, NLGN1, NLGN4X, NLGN4Y, NOAZFP, NOD1, NOP56, NOPCHAP1, NPTN, NPTX1, NPY, NPY2R, NR0B1, NR2F2, NRG1, NRG3, NRIP1, NRN1, NRP1, NRSN1, NRXN1, NRXN2, NT5C2, NT5DC1, NT5DC3, NTN4, NTNG1, NTPCR, NTRK3, NUDT12, NUF2, NWD2, NXPH1, NYAP2, OBI1, ODC1, OGFRL1, OLFM1, OLFM3, OPCML, OPRD1, ORC4, OSER1, OXR1, P2RX4, PABIR2, PACRG, PACRGL, PAG1, PAM, PANK3, PAQR3, PARD3, PARD3B, PARP16, PARP8, PAXIP1, PBX1, PC, PCCA, PCDH1, PCDH10, PCDH15, PCDH17, PCDH18, PCDH20, PCDH7, PCDH8, PCDH9, PCDHAC2, PCMTD1, PCNX1, PCSK1, PDCD4, PDCD6IP, PDE10A, PDE1A, PDE2A, PDE3A, PDE4D, PDE5A, PDE9A, PDGFC, PDGFD, PDGFRA, PDZD2, PDZRN3, PELI2, PEX5L, PGAP1, PGM3, PGRMC2, PHACTR3, PHF3, PHLDA1, PHOX2A, PHTF1, PHYHIPL, PIF1, PIGC, PIK3C3, PIK3R1, PIKFYVE, PINX1, PITPNB, PITPNC1, PITPNM2, PITRM1, PKDCC, PKIA, PKIB, PKN2, PKP2, PLCB1, PLCB4, PLCL1, PLCXD2, PLD5, PLEKHA5, PLEKHA7, PLOD2, PLPP3, PLPPR1, PLPPR4, PLXDC2, PLXNA2, PLXNA4, PMEPA1, POC5, POFUT3, POLA1, POLR2B, POLR2E, POMZP3, POT1, POU6F2, PPARGC1A, PPARGC1B, PPFIBP1, PPFIBP2, PPIF, PPM1J, PPP1R13B, PPP1R21, PPP1R3B, PPP2R3A, PRCC, PRDM2, PRDM5, PRDX5, PREX1, PRICKLE1, PRIMA1, PRKCA, PRKCH, PRKG1, PRKX, PRMT1, PRMT3, PRMT6, PROKR2, PRPF18, PRR16, PRR5, PRR5-ARHGAP8, PRRC1, PRSS12, PRSS23, PSAP, PSAT1, PSMB1, PSMB5, PSMB7, PSMD6, PTCH1, PTCHD4, PTDSS1, PTER, PTGFR, PTGFRN, PTPN1, PTPN13, PTPN5, PTPRD, PTPRK, PTPRO, PTPRZ1, PUS1, PYGB, PYGL, PYROXD1, PYROXD2, PYY, QDPR, QKI, QTMAN, RAB11FIP1, RAB11FIP2, RAB20, RAB28, RAB3C, RAB3GAP2, RAB3IP, RACGAP1, RADIL, RALYL, RAMP1, RAN, RAP2A, RAP2B, RAPGEF2, RASD2, RASGRP1, RASL11B, RASSF3, RASSF4, RASSF5, RBBP8, RBFOX2, RBM26, RBM27, RBMS1, RBMS3, RBMX, RBPMS, RCN1, RCOR1, RDH10, RDX, REEP3, RELN, REPS1, RERE, RET, RFC3, RFK, RFTN1, RFX3, RFXAP, RGL1, RGMB, RGS17, RGS2, RGS5, RGS7, RHCG, RHOU, RILPL2, RIMBP2, RIMS1, RIMS4, RIOX2, RIPK2, RIPOR2, RIT2, RLIG1, RMDN2, RND3, RNF150, RNF152, RNF217, RNF34, ROBO1, ROBO2, ROR2, RORB, RPGRIP1L, RPL22L1, RPL30, RPL35, RPL38, RPRM, RPS27A, RPS6KA2, RPS6KC1, RSPO2, RSPRY1, RSRC1, RSU1, RTF2, RTL10, RTN1, RTRAF, RUNX1T1, RUNX2, RWDD3, RYR2, RYR3, S1PR1, S1PR3, SACK1D, SALL4, SAMD5, SARAF, SCAF8, SCAMP5, SCAND1, SCCPDH, SCFD2, SCG2, SCG3, SCHIP1, SCN9A, SCYL3, SDC2, SDC3, SDCCAG8, SDK1, SDK2, SEC22A, SEC24D, SEC61B, SECTM1, SEL1L, SELENON, SEMA3A, SEMA3C, SEMA3D, SEMA5B, SEMA6A, SEMA6D, SEPHS2, SEPTIN6, SEPTIN9, SERINC2, SERINC5, SERPINE2, SERTAD4, SETBP1, SETD4, SETD7, SEZ6, SEZ6L, SF3B4, SFMBT2, SFRP1, SFSWAP, SFT2D2, SGCE, SGIP1, SGO1, SH3BP4, SH3PXD2B, SHB, SHF, SHISA3, SHOX2, SHQ1, SHTN1, SIAH3, SIX3, SLC10A4, SLC12A7, SLC16A7, SLC19A3, SLC1A2, SLC24A2, SLC25A25, SLC25A4, SLC30A10, SLC30A5, SLC35A5, SLC35F6, SLC36A4, SLC38A1, SLC39A11, SLC44A5, SLC4A8, SLC60A2, SLC6A15, SLC6A17, SLC7A11, SLC7A14, SLC8A1, SLCO5A1, SLF1, SLIT2, SLIT3, SLITRK3, SLITRK5, SLITRK6, SMAD2, SMAD3, SMAD6, SMAD7, SMARCA2, SMC2, SMC5, SMIM20, SMOC1, SMTNL2, SMYD2, SNAI2, SNAP91, SNAPC1, SNCA, SND1, SNTB1, SNTG1, SNTG2, SOBP, SORBS2, SORCS1, SOX11, SOX14, SOX2, SOX4, SOX5, SOX6, SOX7, SP3, SP8, SPARC, SPATA18, SPATS2L, SPHK1, SPOCK1, SPOCK3, SPOPL, SPRED1, SPRED2, SPRY2, SPSB4, SPTBN1, SPTSSB, SQLE, SRGAP1, SRGAP3, SRP68, SRRM1, SRRM4, SSTR1, ST6GAL2, ST6GALNAC3, ST8SIA4, STAC, STAG2, STARD5, STEAP3, STIM2, STK17A, STK24, STK39, STMN2, STN1, STON1, STOX2, STPG2, STRA6, STRIP1, STS, STX16, STXBP5, SUCLG1, SUGCT, SULF2, SVEP1, SVIP, SVOPL, SYBU, SYN3, SYNJ2, SYNPO2, SYNPR, SYPL1, SYT1, SYT7, SYT9, TAF2, TAFA5, TANC1, TARS1, TBC1D2, TBC1D22A, TBC1D32, TBC1D5, TBC1D9, TBL1XR1, TBX18, TBX2, TBX20, TBX3, TCERG1, TCF12, TCF4, TCF7L2, TCOF1, TEAD1, TEF, TENM3, TENM4, TERF1, TESC, TFB1M, TGFBR2, TGFBR3, THAP2, THBS1, THSD7A, THUMPD2, TIAM1, TLCD4-RWDD3, TLE1, TLE3, TLE4, TMC6, TMCC1, TMEFF2, TMEM106B, TMEM108, TMEM130, TMEM132C, TMEM135, TMEM163, TMEM196, TMEM209, TMEM250, TMEM38B, TMEM74, TMEM9, TMOD1, TMTC1, TMTC2, TNC, TNFAIP8, TNFRSF21, TNIK, TNKS2, TNPO1, TNS3, TOP1, TOX, TOX3, TP53I11, TPCN2, TPM1, TRABD2B, TRAM1L1, TRAM2, TRAPPC9, TRIB1, TRIB2, TRIM24, TRIM45, TRIOBP, TRIQK, TRMT10B, TRMT11, TRNT1, TRPM3, TSHZ1, TSHZ2, TSLIG3A, TSN, TSPAN12, TSPAN19, TSPAN6, TTC32, TTC8, TTI1, TUB, TULP3, TWIST1, TXNRD2, UBASH3B, UBE2E1, UBE2E3, UBE2I, UBE2Q1, UBLCP1, UBTF, UGP2, ULK1, ULK4, UMPS, UNC5A, UNC5C, UNC5CL, UNC5D, UQCRFS1, URB2, URI1, USH2A, USP1, USP25, UTP15, VAPB, VASH1, VAT1L, VAV2, VCAN, VEGFA, VGLL3, VGLL4, VIPR2, VRK1, VSNL1, VSTM2A, VWC2L, WDR37, WDR41, WDR7, WDR91, WFIKKN2, WIPF1, WNT6, WT1, WWC1, XPNPEP1, XPO7, XYLT2, YAE1, YTHDC2, ZBTB16, ZBTB7C, ZC3H15, ZCCHC7, ZDHHC14, ZDHHC21, ZDHHC6, ZFAND3, ZFAND5, ZFHX3, ZFHX4, ZFP64, ZFPM2, ZHX2, ZIC1, ZMAT3, ZMAT4, ZMIZ1, ZNF32, ZNF343, ZNF397, ZNF438, ZNF462, ZNF521, ZNF568, ZNF608, ZNF618, ZNF621, ZNF622, ZNF644, ZNF703, ZNF717, ZNF77, ZNF770, ZNF804A, ZNF804B, ZSWIM6, ZWINT
Column: aaz3440_Data_file_S2.xlsx-S2A_BAF_binding_sites-associated_gene
Caption: aaz3440_Data_file_S2.xlsx

Genes (2126): AACS, AAMP, AANAT, AATF, ABCA1, ABCA7, ABCB9, ABCC3, ABHD13, ABI1, ABITRAM, ABL1, ABLIM1, ABLIM2, ABR, ACBD5, ACE, ACO1, ACTB, ACTR1B, ADA, ADAM15, ADAM23, ADAM9, ADAMTS1, ADAMTS16, ADAMTS18, ADAMTS2, ADAMTS20, ADAMTS7, ADAMTS9, ADAMTSL1, ADAMTSL2, ADAP1, ADAT2, ADCYAP1, ADCYAP1R1, ADD1, ADD3, ADGRB3, ADGRG6, ADGRL2, ADGRL3, ADI1, ADK, ADM, ADO, ADORA1, ADRA2A, ADRA2C, AEBP2, AFF3, AGA, AGPAT4, AGRN, AGTPBP1, AGTR1, AHDC1, AHNAK, AJAP1, AK5, AKAP1, AKAP10, AKAP11, AKAP13, AKAP6, AKNA, ALDH1A2, ALDH1A3, ALDH1L1, ALDH4A1, ALDH7A1, ALDOA, ALK, ALKAL1, AMBRA1, AMD1, AMER3, AMN1, AMOTL2, ANAPC4, ANGEL1, ANGEL2, ANGPT2, ANGPTL2, ANK3, ANKH, ANKMY2, ANKRD17, ANKRD33B, ANKRD35, ANKRD46, ANKS1A, ANKS1B, ANO3, ANO5, ANOS1, ANP32A, ANTXR1, AOPEP, AP1G2, AP1S2, AP2S1, AP5Z1, APC2, API5, APP, APPBP2, AQP3, ARAP1, ARB2A, ARF3, ARF6, ARFGEF1, ARHGAP10, ARHGAP12, ARHGAP18, ARHGAP22, ARHGAP24, ARHGAP29, ARHGAP31, ARHGAP36, ARHGEF16, ARHGEF2, ARHGEF26, ARHGEF28, ARID1B, ARID3A, ARID5B, ARL13B, ARL4C, ARL4D, ARL6, ARL6IP4, ARL6IP6, ARMC1, ARMC2, ARMC7, ARMC9, ARMH4, ARRDC2, ARRDC3, ARSB, ARVCF, ASAP1, ASB7, ASCC3, ASIC2, ASPHD2, ASRGL1, ASS1, ASTN1, ASTN2, ASXL3, ATF3, ATF7, ATF7IP, ATF7IP2, ATG16L2, ATG5, ATOH1, ATP10D, ATP11A, ATP1B1, ATP23, ATP5MC3, ATP5MJ, ATP6AP2, ATP6V0A2, ATP6V1F, ATP8B1, ATP9A, ATXN7L3B, AUTS2, B3GALT2, B3GNT2, B3GNT4, B3GNT5, B4GALNT3, BABAM1, BACH1, BAG3, BANP, BARHL1, BASP1, BATF3, BCAN, BCAR3, BCAS3, BCAS4, BCAT1, BCDIN3D, BCKDHB, BCL11B, BCL2, BCL2L11, BCL2L13, BCL7A, BDH1, BDNF, BEAN1, BEND5, BET1L, BFAR, BICC1, BICD1, BICDL1, BID, BIN1, BIRC5, BLOC1S6, BMF, BMI1, BMP7, BMPER, BMPR1B, BNC2, BOC, BOD1, BPNT2, BRD2, BTBD17, BTBD3, BTBD8, BTF3, BUD13, C12orf42, C12orf76, C14orf132, C19orf12, C1D, C1QL3, C21orf91, C22orf23, C2CD4A, C3orf38, C3orf80, C4orf46, C5orf15, C6orf52, C8orf48, C8orf58, C9orf72, CA12, CA8, CAAP1, CABIN1, CABP1, CACHD1, CACNA2D1, CACNG5, CACTIN, CADM1, CADPS, CALCOCO2, CAMKK2, CAMKMT, CAND1, CAP2, CAPNS1, CAPZA2, CAPZB, CARMIL1, CARTPT, CASP8AP2, CASP9, CAST, CASZ1, CBFA2T2, CBLB, CBLN1, CBR4, CBX4, CCDC125, CCDC171, CCDC25, CCDC3, CCDC34, CCDC57, CCDC59, CCDC71L, CCDC77, CCDC85A, CCDC88A, CCDC90B, CCHCR1, CCNE1, CCNG1, CCNH, CCSAP, CCSER1, CCSER2, CD302, CD83, CD9, CDC23, CDC40, CDC42EP2, CDC42EP3, CDC42EP4, CDC5L, CDH11, CDH18, CDH22, CDH8, CDHR1, CDK2AP2, CDK5R1, CDK5RAP2, CDK6, CDKN1A, CDON, CDS2, CEBPB, CEBPD, CEBPG, CELF2, CELF4, CEMIP, CENPQ, CENPW, CEP128, CEP15, CEP152, CEP162, CEP164, CEP250, CEP44, CEP63, CEP78, CERS4, CERS6, CFAP36, CFAP92, CFDP1, CHAC2, CHAT, CHCHD3, CHCHD5, CHCHD6, CHD2, CHD7, CHD9, CHGA, CHIC2, CHL1, CHMP6, CHODL, CHPT1, CHRAC1, CHRM2, CHRM3, CHRNA7, CHRNB4, CHST2, CHST3, CHSY1, CHTOP, CIT, CITED2, CITED4, CLEC16A, CLINT1, CLIP1, CLIP4, CLMN, CLN8, CLTA, CLU, CLUH, CLVS1, CMPK1, CMPK2, CMTR1, CNOT8, CNTFR, CNTLN, CNTN1, CNTNAP2, CNTNAP4, CNTNAP5, COA1, COA8, COBL, COG6, COL11A1, COL15A1, COL19A1, COL25A1, COL27A1, COL4A2, COL5A1, COL6A1, COL6A2, COLEC12, COMMD1, COMMD8, COMMD9, COQ9, CORIN, CORO1C, CORO2B, COX17, COXFA4, CPE, CPEB4, CPLANE2, CPNE8, CPPED1, CPSF6, CRADD, CRB2, CREB1, CREBBP, CREG2, CRH, CRIPT, CRMP1, CRYZ, CSGALNACT1, CSMD1, CSNK1E, CSNK1G3, CSTF2T, CSTPP1, CTDSP2, CTNNA1, CTNNA2, CTNNB1, CTNND1, CTNND2, CTPS1, CTSB, CTSC, CTSV, CUX1, CXCL12, CXCL2, CXCR4, CYBRD1, CYP1B1, CYP24A1, CYRIA, CYRIB, CYTH1, DAAM1, DAB1, DAB2IP, DACH1, DCAKD, DCLK1, DCP2, DCTD, DCTN1, DCX, DDC, DDR2, DDX39A, DDX54, DEF8, DENND1A, DENND1B, DENND2A, DENND2B, DENND4C, DENR, DEPDC1, DERL1, DET1, DGKA, DGKH, DGKI, DHFR2, DHRS12, DHRS7, DHX35, DIAPH3, DICER1, DIPK2A, DISC1, DKK1, DKK2, DKK3, DLG1, DLG5, DLK1, DLX4, DMAC1, DMAC2L, DMAP1, DMRTA2, DMXL2, DNAI1, DNAJC1, DNAJC10, DNAJC11, DNAJC13, DNMT3A, DOCK4, DOCK5, DOCK9, DOK4, DOK5, DORIP1, DPH6, DPP6, DPY19L2, DPY30, DPYD, DPYSL2, DRAM2, DSCAM, DSG2, DST, DSTYK, DTNBP1, DUSP10, DUSP6, DUT, DYNC1I1, DYNLRB2, DYNLT1, DYRK1A, DYRK2, DZIP3, E2F6, E2F8, EBF1, EBF3, EDEM1, EDEM3, EDNRB, EEF2, EEIG1, EEPD1, EFNA5, EFNB2, EGFLAM, EGFR, EGLN3, EIF1, EIF1AY, EIF2AK3, EIF2S2, EIF3H, EIF3J, EIF3M, EIF4EBP1, EIF4G2, EIPR1, ELAVL4, ELK3, EMC2, EML1, EML2, EML5, EMP2, ENAH, ENDOD1, ENOX1, ENTREP3, EPAS1, EPB41, EPB41L3, EPG5, EPHA7, EPHB3, EPHB6, EPN2, EPOP, EPS15, ERBB4, ERC1, ERCC5, ERCC6L2, ERN1, ERO1B, ERRFI1, ESRRG, ETAA1, ETS1, ETS2, ETV1, ETV3, EXOC2, EXOC4, EXOC6, EXOSC2, EYA1, EYA4, EZH2, FAM107B, FAM131C, FAM133A, FAM135A, FAM135B, FAM163A, FAM167A, FAM171A1, FAM174A, FAM184A, FAM20A, FAM219A, FAM234B, FAM241A, FAM3C, FAM43A, FAM53A, FAM76B, FAM78B, FANCC, FANCL, FARP1, FARS2, FBN1, FBXL7, FBXO32, FBXO33, FBXO38, FBXO48, FBXO5, FBXO7, FBXW8, FER, FERMT2, FGF10, FGF14, FGF18, FGGY, FHOD3, FIGN, FILIP1L, FIP1L1, FLNB, FLRT3, FLYWCH1, FLYWCH2, FN1, FNDC3B, FNIP2, FOSL2, FOXC1, FOXD1, FOXK1, FOXN3, FOXO1, FOXP1, FPGT-TNNI3K, FRMD8, FRS2, FSD1, FSTL4, FXYD6-FXYD2, FZD6, FZD8, G0S2, GAA, GAB2, GABRG2, GADD45A, GADD45G, GALC, GALK1, GALK2, GALNT10, GALNT13, GALNT14, GALNT17, GALNT2, GALNT7, GAP43, GAPVD1, GAREM1, GAS6, GATA2, GATA3, GATA4, GATA6, GATB, GBE1, GBGT1, GCFC2, GCH1, GCLM, GCNT1, GCOM1, GDAP1, GDE1, GDF6, GEN1, GET4, GFRA1, GGA1, GINS2, GINS3, GJA3, GJD2, GK5, GLG1, GLI2, GLI3, GLIS3, GLRX3, GLS, GMPR, GNAS, GNG12, GNPDA2, GNPNAT1, GOLGA5, GOT1, GPAM, GPATCH2L, GPATCH4, GPBP1, GPC1, GPC3, GPC4, GPC5, GPC6, GPCPD1, GPD1L, GPER1, GPR107, GPR153, GPR19, GPR22, GPR39, GPR63, GPR83, GPT2, GRAMD1B, GREM2, GRHPR, GRIA2, GRID1, GRIK3, GRK3, GRM3, GRM8, GRPEL2, GSE1, GTF2B, GTF2H5, GTF3A, GUCY1B1, GULP1, GXYLT1, HACE1, HACL1, HADH, HAND1, HAND2, HAS2, HBP1, HCN2, HCN4, HDAC9, HDGFL3, HDLBP, HEATR6, HELZ, HES6, HEXB, HHAT, HIBADH, HIC1, HIF1A, HIF3A, HILPDA, HIP1R, HIPK1, HIRA, HIVEP1, HIVEP3, HLX, HMGB2, HMGXB4, HMOX1, HNMT, HNRNPA3, HNRNPD, HNRNPLL, HPCAL1, HPF1, HPS3, HS1BP3, HS3ST3A1, HS3ST4, HS6ST1, HS6ST3, HSD17B12, HSD17B7, HSP90AA1, HSPA12A, HSPA13, HSPB1, HSPG2, HSPH1, HTR1E, HTR4, HTR6, HTRA1, ICA1, ICA1L, ICE1, ICE2, ID2, ID3, IFRD1, IFT70A, IFTAP, IGFBP3, IGFBP4, IGFBP5, IGSF21, IL17RA, IL27RA, ILRUN, IMMP1L, INPP4B, INPP5A, INPP5J, INSC, INSM1, INSM2, INTS8, INTU, IPMK, IPPK, IRF2BP2, IRF2BPL, IRS2, IRX3, ISLR2, ITGA1, ITGA4, ITGB8, ITIH5, ITPKB, ITPR1, ITPR2, ITSN2, JAG1, JARID2, JPH3, KALRN, KANK4, KARS1, KAT6A, KAT6B, KATNAL1, KAZN, KCNAB2, KCNB1, KCNB2, KCNG1, KCNH1, KCNH2, KCNH5, KCNH7, KCNH8, KCNIP1, KCNIP4, KCNJ3, KCNJ4, KCNK1, KCNK10, KCNK15, KCNK3, KCNK9, KCNMA1, KCNN2, KCNQ2, KCNQ5, KCNS3, KCNT2, KCTD12, KCTD16, KCTD20, KCTD3, KCTD8, KDM2B, KDM5B, KDM7A, KIAA0513, KIAA0825, KIAA1549, KIF16B, KIF1A, KIF21A, KIF21B, KIF26A, KIF26B, KIF2C, KIF3B, KIF3C, KIFC2, KIFC3, KITLG, KL, KLF10, KLF12, KLF13, KLF3, KLF6, KLF7, KLHDC4, KLHDC8A, KLHL25, KLHL29, KLHL32, KLHL5, KLLN, KMT5A, KRAS, KREMEN1, KREMEN2, KRR1, KTN1, LACTB2, LAMA1, LAMA3, LAMB1, LAMTOR3, LANCL1, LANCL2, LAPTM4A, LARGE1, LARGE2, LAYN, LBH, LCLAT1, LCORL, LDLRAD4, LEMD2, LHFPL6, LHX8, LIAS, LIFR, LIMK1, LIMS2, LINGO1, LINGO2, LINGO3, LMAN1, LMBR1L, LMBRD1, LMNA, LMNB2, LMO1, LMO3, LMO4, LNPEP, LONP2, LONRF2, LPAR3, LPIN1, LRAT, LRATD2, LRFN2, LRFN3, LRGUK, LRIG2, LRIG3, LRP1B, LRPPRC, LRRC1, LRRC32, LRRC40, LRRC43, LRRC4C, LRRC7, LRRFIP1, LRRN2, LRRN3, LRRTM1, LSAMP, LSM10, LSM11, LSM4, LTBP1, LTBP4, LUC7L2, LURAP1L, LUZP2, LYN, LYPD1, LYPLAL1, LYRM9, LYSMD2, MAB21L2, MACROD1, MACROH2A1, MAD1L1, MAD2L1, MAFB, MAGI1, MALSU1, MAML3, MAN1A1, MAN2A1, MAOA, MAP1B, MAP2K6, MAP3K10, MAP3K6, MAP3K7, MAP4K4, MAP6, MAPK14, MAPRE2, MARCHF11, MARCKS, MARK1, MAST1, MAST4, MAT2B, MBLAC1, MBNL2, MCC, MCCC1, MCM3, MCRS1, MCUR1, MDM2, MEAK7, MECOM, MED13L, MED23, MED27, MED4, MED7, MEGF11, MEIS2, MEIS3, MELK, MELTF, MERTK, MEST, METTL16, METTL22, METTL26, METTL2B, METTL8, MEX3B, MFHAS1, MFNG, MFSD1, MFSD6, MICALL2, MID1, MID1IP1, MIIP, MIMS2, MISO1, MITF, MIX23, MLH1, MLXIP, MMADHC, MMD, MME, MMS19, MMS22L, MMUT, MOK, MON2, MORN2, MORN3, MPG, MPHOSPH10, MPP2, MPPED1, MPPED2, MPZL1, MRC2, MRM1, MRPL22, MRPL3, MRPL32, MRPL36, MRPL39, MRPL46, MRPS14, MRPS15, MRPS23, MRPS27, MRPS30, MRPS9, MRS2, MRTFA, MSI2, MSL1, MSX1, MSX2, MTCH1, MTCL1, MTCL2, MTCL3, MTFMT, MTFP1, MTFR2, MTHFS, MTMR10, MTMR7, MTO1, MTPAP, MTSS1, MTURN, MTUS1, MTUS2, MVB12B, MXRA7, MYDGF, MYL5, MYLIP, MYLK, MYO10, MYT1L, MZT1, NAALADL2, NAB2, NABP1, NAF1, NALCN, NALF1, NAPEPLD, NARS2, NBAS, NBEA, NBL1, NBPF1, NBPF9, NBR1, NCALD, NCAM2, NCOA6, NCOR2, NCS1, NDFIP1, NDRG1, NDRG4, NDUFA10, NDUFA12, NDUFA5, NDUFAF7, NDUFB4, NECAB1, NECAP2, NEDD1, NEDD9, NEGR1, NEIL2, NEIL3, NEK11, NEK7, NELL1, NELL2, NES, NET1, NEUROD1, NEUROG2, NFASC, NFE2L2, NFIA, NFIC, NFKBIA, NFKBIZ, NFYA, NFYB, NGF, NGFR, NHLH1, NHLH2, NHLRC3, NKAIN1, NKIRAS1, NKX6-1, NLGN1, NLGN4X, NMNAT1, NOAZFP, NOC4L, NOD1, NOL11, NOL4L, NOM1, NOP56, NPAS3, NPAS4, NPTN, NPTX1, NPY, NPY2R, NR0B1, NR3C2, NRBP2, NRG1, NRN1, NRP1, NRP2, NRSN1, NRXN1, NRXN2, NSMCE3, NT5DC1, NT5DC3, NTM, NTNG1, NTNG2, NTPCR, NTRK1, NTRK2, NTRK3, NTSR1, NUBP1, NUDCD1, NUDT12, NUDT9, NWD2, NXPH1, NXPH4, NXT1, NYAP2, OAZ2, ODC1, OLFM1, OR7C1, OSBP2, OSBPL11, OSBPL9, OSER1, OSGIN1, OTUD3, OTUD6B, OTUD7A, OXR1, P2RX4, P2RX7, PACRG, PACRGL, PAG1, PAK1, PAM, PANK3, PAPOLG, PAQR3, PARD3, PARD3B, PARP16, PARP4, PAXIP1, PBX1, PCBD1, PCBD2, PCBP3, PCDH1, PCDH15, PCDH17, PCDH18, PCDH20, PCDH7, PCDH8, PCDH9, PCDHAC2, PCLO, PCM1, PCSK1, PCYOX1L, PCYT1A, PDCD4, PDE10A, PDE11A, PDE1A, PDE3A, PDE4D, PDE8A, PDE9A, PDGFD, PDGFRA, PDGFRL, PDP1, PDZD2, PDZD7, PDZRN3, PELI2, PEMT, PER1, PET100, PEX26, PEX5L, PFKP, PFN4, PGAP1, PGAP4, PGD, PGGT1B, PGM1, PGRMC2, PHACTR3, PHAX, PHF12, PHF3, PHLDA1, PHLDA3, PHLDB3, PHOX2A, PHTF2, PHYHIPL, PID1, PIF1, PIGS, PIK3C3, PIK3R1, PIK3R2, PIK3R4, PIKFYVE, PIM1, PINX1, PIP5KL1, PITPNB, PITPNC1, PITPNM2, PITRM1, PKDCC, PKIB, PKN2, PKP2, PLAAT3, PLCB1, PLCB4, PLCD1, PLCG1, PLCL1, PLCXD3, PLD5, PLEKHA5, PLEKHO1, PLK2, PLPP3, PLPPR1, PLPPR4, PLS3, PLXDC2, PLXNA2, PLXNA4, PMAIP1, POC5, PODN, PODXL, POFUT2, POFUT3, POGZ, POLA1, POLE, POLE4, POLR3GL, POMZP3, POPDC1, POU6F2, PPARA, PPARD, PPARGC1B, PPFIBP1, PPFIBP2, PPIF, PPM1A, PPM1D, PPM1H, PPM1J, PPP1R11, PPP1R21, PPP1R3B, PPP2CA, PPP2R2A, PPP2R2B, PPP2R5C, PPP2R5E, PPP4R2, PPTC7, PRAME, PRCD, PRDM11, PRDM2, PRDX4, PREX1, PRICKLE1, PRIM2, PRIMA1, PRKAA2, PRKAB1, PRKAG2, PRKCA, PRKCE, PRKCH, PRKCZ, PRKN, PRKX, PRMT1, PRMT2IP, PRMT3, PRPF18, PRPF19, PRPF40B, PRR15, PRR16, PRR29, PRR5, PRSS12, PRSS23, PRUNE1, PRUNE2, PSAP, PSAT1, PSD2, PSD3, PSKH1, PSMA5, PSMB1, PSMB5, PSMB7, PSMC5, PSMD3, PSMD6, PSME3IP1, PSME4, PSMG1, PTBP2, PTBP3, PTCHD4, PTDSS1, PTER, PTGER3, PTGES2, PTGES3, PTGFR, PTGFRN, PTGIS, PTPN3, PTPN5, PTPRD, PTPRG, PTPRJ, PTPRN2, PTPRO, PTPRR, PTPRU, PTPRZ1, PUDP, PXDN, PYGB, PYGL, PYROXD2, PYY, QDPR, QKI, QPRT, QTMAN, QTRT1, QTRT2, RAB11A, RAB11FIP1, RAB12, RAB28, RAB37, RAB3C, RAB3IP, RAB6B, RACGAP1, RAD21, RADIL, RALYL, RAMP1, RAN, RANBP2, RAP2A, RAPGEF1, RAPGEF2, RARA, RARB, RASA2, RASA3, RASD2, RASGRF2, RASGRP1, RASL11B, RASSF10, RASSF3, RASSF4, RASSF5, RBBP8, RBFOX1, RBFOX2, RBM17, RBM19, RBM20, RBM26, RBM28, RBM45, RBM4B, RBMS3, RBMX, RBP1, RBPJ, RBPMS, RCN1, RCOR1, RDH10, RECQL5, REEP2, REEP3, RELN, RERE, RETREG1, REV1, REXO1, RFC3, RFK, RFPL2, RFTN1, RFX3, RFX4, RFX5, RFXAP, RGCC, RGMA, RGMB, RGS17, RGS2, RGS3, RGS4, RGS5, RGS7, RGS9, RHEB, RHEBL1, RHOB, RHOBTB1, RHOBTB2, RHOC, RHOT2, RHOU, RHPN1, RILPL2, RIMBP2, RIOX2, RIPK2, RIPOR2, RIPOR3, RIT2, RLIG1, RMDN2, RNASEH2B, RNF139, RNF182, RNF187, RNF19A, RNF207, RNF220, RNF34, RNFT2, RNGTT, ROBO1, ROBO2, ROR2, RORB, RPAP2, RPL24, RPL30, RPL31, RPL35, RPL37A, RPL38, RPL5, RPP40, RPRD1B, RPRM, RPS23, RPS24, RPS26, RPS27A, RPS29, RPS6KA2, RPS6KC1, RPS7, RRAS2, RRP12, RRP7A, RSAD1, RSPRY1, RSU1, RTF2, RTL10, RTN4R, RTN4RL2, RUBCNL, RUNX1T1, RWDD3, RYBP, RYR2, RYR3, S1PR1, SACK1D, SALL2, SALL4, SAMD11, SAMD14, SAMD5, SARAF, SARDH, SATB1, SAXO6, SAYSD1, SCAF8, SCAND1, SCARB1, SCARB2, SCCPDH, SCD, SCHIP1, SCMH1, SCN3A, SCN5A, SCO1, SDC2, SDC3, SDCCAG8, SDK1, SDK2, SEC22A, SEC24D, SEC61B, SECTM1, SEL1L, SEL1L3, SELENON, SELENOW, SEMA3A, SEMA3C, SEMA3D, SEMA4B, SEMA5A, SEMA6A, SEMA6D, SENP2, SENP6, SEPSECS, SEPTIN7, SEPTIN9, SERGEF, SERINC2, SERINC5, SERPINB6, SERPINE2, SETBP1, SETD4, SETD5, SETD6, SETD7, SETMAR, SEZ6, SF3B4, SFMBT2, SFSWAP, SFT2D2, SGCZ, SGIP1, SGSM3, SH3BGRL3, SH3BP1, SH3BP4, SH3BP5, SH3GLB1, SHB, SHF, SHISA3, SHROOM3, SHTN1, SIAH3, SIX2, SIX3, SLAIN1, SLC12A2, SLC12A7, SLC12A8, SLC16A14, SLC16A7, SLC16A9, SLC19A3, SLC1A2, SLC24A2, SLC25A13, SLC25A25, SLC25A4, SLC25A48, SLC29A2, SLC2A1, SLC2A11, SLC30A10, SLC30A3, SLC30A5, SLC32A1, SLC35E3, SLC35F3, SLC35F6, SLC37A1, SLC38A1, SLC39A10, SLC43A1, SLC44A5, SLC4A8, SLC60A2, SLC67A2, SLC6A1, SLC6A15, SLC7A14, SLC7A2, SLC8A1, SLCO3A1, SLCO5A1, SLF1, SLIT2, SLIT3, SLITRK3, SLITRK5, SLITRK6, SMAD2, SMAD3, SMAD6, SMARCA1, SMARCA2, SMARCE1, SMC2, SMCO4, SMIM20, SMOC1, SMTNL2, SMUG1, SMYD2, SMYD3, SNAI2, SNCA, SNRK, SNRPB, SNTB1, SNTG2, SNU13, SNX22, SNX5, SOBP, SOCS6, SOCS7, SORBS2, SORCS1, SOX11, SOX14, SOX2, SOX7, SP3, SP8, SPATA18, SPATC1L, SPEF2, SPHK2, SPMIP4, SPOCK1, SPOCK3, SPOPL, SPPL2B, SPR, SPRED1, SPRED2, SPRING1, SPRY2, SPSB1, SPTBN4, SPTLC2, SPTSSB, SRC, SRCIN1, SREBF1, SRGAP1, SRGAP3, SRM, SRP68, SRPK2, SRRM1, SRRM4, SRSF7, SSC4D, SSR3, ST6GAL2, ST6GALNAC3, ST8SIA2, STAC, STAG1, STAG2, STAMBPL1, STARD5, STEAP3, STK17A, STK24, STK39, STMN2, STMND1, STN1, STPG2, STRA6, STRIP1, STRN, STRN4, STT3B, STX16, STXBP1, STXBP5, SUCLG1, SULF2, SUN2, SUPT7L, SUSD1, SVEP1, SVIL, SYBU, SYCE1L, SYN3, SYNDIG1, SYNE1, SYNGR2, SYNM, SYNPR, SYS1, SYT1, SYT10, SYT5, SYT7, SYT9, TACC1, TAF11, TAF1B, TAF2, TAF4, TAFA4, TAFA5, TAGLN2, TAGLN3, TANC1, TAOK3, TARBP1, TARDBP, TARS1, TBC1D1, TBC1D16, TBC1D2, TBC1D22A, TBC1D32, TBC1D5, TBCA, TBCD, TBL1XR1, TBX18, TBX2, TBX20, TBX3, TBX5, TCEAL1, TCEANC, TCERG1, TCF12, TCF4, TCF7L2, TEAD1, TEAD3, TEF, TENM3, TENM4, TESC, TET2, TEX22, TFB1M, TFRC, TGFB3, TGFBR2, THAP2, THBS1, THEM4, THEM6, THUMPD2, THY1, TIAM1, TIGD1, TIMM29, TIMP2, TLE1, TLE3, TLE4, TLE5, TLL2, TLR5, TMC6, TMCC1, TMCO1, TMED3, TMEFF1, TMEFF2, TMEM101, TMEM108, TMEM120B, TMEM130, TMEM132C, TMEM132E, TMEM135, TMEM141, TMEM170A, TMEM170B, TMEM178B, TMEM18, TMEM182, TMEM183A, TMEM196, TMEM201, TMEM229A, TMEM260, TMEM39B, TMEM41A, TMEM65, TMEM74, TMEM9, TMOD3, TMTC2, TNC, TNFRSF21, TNIK, TNK2, TNKS, TNPO1, TNS3, TOB1, TOP1, TOR1AIP2, TOR2A, TOX, TOX3, TP53I11, TPBGL, TPCN2, TPM1, TPRA1, TRABD2B, TRAF3IP2, TRAK2, TRAM1L1, TRAM2, TRAP1, TRAPPC9, TRIB1, TRIB2, TRIL, TRIM16, TRIM2, TRIM24, TRIM36, TRIM67, TRIO, TRIOBP, TRIQK, TRPC4, TRPM3, TSHR, TSHZ2, TSHZ3, TSLIG3A, TSLP, TSN, TSNARE1, TSR3, TSSK6, TTC39B, TTC39C, TTC7B, TTC8, TTI1, TUBA1A, TUBE1, TULP3, TWIST1, TXNIP, TXNL4B, TYW3, TYW5, UBC, UBE2E1, UBE2G2, UBE2V1, UBE2V2, UBLCP1, UBR3, UBTD2, UBTF, UCN, ULK3, UMPS, UNC13B, UNC5A, UNC5B, UNC5C, UNC5CL, UNC5D, UNC79, UPF1, UQCC2, UQCRFS1, URI1, USH2A, USP10, USP12, USP25, USP3, USP36, UTP11, UTP15, UTP18, VAPB, VASH1, VAT1L, VAV2, VAV3, VCL, VEGFA, VEZT, VGF, VGLL4, VIPR2, VIRMA, VOPP1, VPS13D, VPS33A, VPS37B, VPS53, VPS8, VRK1, VSNL1, VSTM2A, VWA8, VWC2L, WBP2, WDR1, WDR25, WDR26, WDR35, WDR37, WDR75, WDR91, WFIKKN2, WIPF3, WNT5A, WNT9A, WT1, WWC1, WWP2, XKR5, XKR7, YAE1, YDJC, YPEL2, YPEL5, YTHDC2, YWHAH, YWHAZ, ZBTB16, ZBTB2, ZBTB21, ZBTB39, ZBTB46, ZBTB7B, ZC3H12C, ZC3H14, ZC3H15, ZC3HC1, ZCCHC7, ZCCHC8, ZDHHC21, ZDHHC22, ZDHHC8, ZEB2, ZFAND3, ZFAND6, ZFAT, ZFHX3, ZFP3, ZFP36L1, ZFP36L2, ZFP64, ZFP90, ZFPM1, ZFPM2, ZFR, ZHX2, ZIC3, ZMAT4, ZMIZ1, ZMYND8, ZNF217, ZNF219, ZNF248, ZNF32, ZNF407, ZNF429, ZNF438, ZNF521, ZNF572, ZNF598, ZNF608, ZNF621, ZNF622, ZNF629, ZNF682, ZNF703, ZNF704, ZNF717, ZNF77, ZNF771, ZNF778, ZNF804A, ZSCAN2, ZSWIM6
Column: aaz3440_Data_file_S2.xlsx-S2B_PBAF_binding_sites-associated_gene
Caption: aaz3440_Data_file_S2.xlsx

Paper: PMC7439613
